Paper: PMC13640083
Gene lists read by software from the paper's tables and supplementary files (Rummagene). Names were converted to human gene symbols, whatever the organism studied; row order is not kept.

Column: v1.xml-Table_1-Gene
Genes (7): CITED2, GAPDH, IL10, IL4, MRC1, CD68, CD80
